Paper: PMC12009352
Source: Rummagene, which extracts columns of genes from supplementary tables. Genes are given as human symbols even where the study used another organism, and not in the table's order.

Column: 41467_2025_59070_MOESM10_ESM.xlsx-scRNA-seq_6hpa-1dpa_Endo-CMs-pathway_name
Genes (21): AGRN, APP, CALCR, CHDH, EGF, ENTPD1, EPO, ESAM, F11R, FN1, GRN, IGF1, LTA, MIF, NAMPT, PECAM1, SEMA3B, SEMA3F, THBS1, TNF, VEGFA

Column: 41467_2025_59070_MOESM10_ESM.xlsx-scRNA-seq_3dpa_FB_reg-pathway_name
Genes (37): AGRN, APP, BMP10, CALCR, CD34, CHDH, CRYGC, EGF, ENTPD1, EPO, F11R, FCER2, FN1, GRN, IGF1, IL2, LTA, MIF, NAMPT, NCAM1, NGF, NPR1, NPR2, PTN, PVR, RNASE2, SELE, SEMA3B, SEMA3F, THBS1, THY1, TIGIT, TNF, TNFSF10, TNFSF14, VEGFA, VWF
